Paper: PMC10683602 (part 1 of 2)
Source: Rummagene, which extracts columns of genes from supplementary tables. Genes are given as human symbols even where the study used another organism, and not in the table's order.

Column: aging-15-205201-s004.xlsx-Supplementary_Table_1-Unnamed_1
Caption: consists of 29 gene signatures associated with immune cell types, functions, and signaling pathways (**Supplementary Table 1**)
Genes (5): CD274 VSIR NECTIN3 LGALS9 PDCD1LG2

Column: aging-15-205201-s004.xlsx-Supplementary_Table_1-Unnamed_2
Caption: consists of 29 gene signatures associated with immune cell types, functions, and signaling pathways (**Supplementary Table 1**)
Genes (11): TNFSF18 CD70 CD58 TNFSF4 TNFSF9 CD40 TNFSF14 ICOSLG SLAMF1 TNFSF15 TNFSF8

Column: aging-15-205201-s004.xlsx-Supplementary_Table_1-Unnamed_3
Caption: consists of 29 gene signatures associated with immune cell types, functions, and signaling pathways (**Supplementary Table 1**)
Genes (10): RALGPS2 HVCN1 BANK1 BTLA CD79A FCRL1 FCRL3 BACH2 BLK CD79B

Column: aging-15-205201-s004.xlsx-Supplementary_Table_1-Unnamed_4
Caption: consists of 29 gene signatures associated with immune cell types, functions, and signaling pathways (**Supplementary Table 1**)
Genes (259): IFNL3 CCR10 IL1RAPL2 IL27RA IFNA2 IFNK EPOR CXCL1 IL7 IFNA5 CXCL6 IL10RB IL4 IL17D CXCL14 IL1B TNFAIP3 TGFBRAP1 IL17C IL1RN IL36A CSF3R TNFRSF25 IFNA13 CCL19 TNFRSF11A CCL4L1 CCL21 ILF2 IFNL2 TIPE1 IL10RA IL4I1 IL18R1 IL5 TNFSF15 IFNGR2 XCL2 TGFB2 NOCT CSF3 TNFRSF10C IL23R ILK TNFSF12-TNFSF13 TNFAIP2 IL27 IL25 TNFRSF18 IFNA21 IL18 IL17RD TNFRSF10A CX3CR1 CXCL12 IL22RA2 IL31 IFNB1 BMP8B CXCR2 IL6ST IFNA1 CCL17 IL20RA TNFRSF13B IL17RA CSF1R CXCL2 TGFB3 TNFSF13 IL20 IL17REL CCRL2 XCL1 IL13RA1 IFNG IFNLR1 BMP7 IL22RA1 CXCR1 CXCR3 IL34 IL17RC IL3 CXCR5 IL16 IL18BP IL3RA CXCL10 IL11RA IL12A CSF2RA CCL13 BMP1 CCR7 IL1RAPL1 CCL4 CCL15 CCL24 ILDR1 CSF2RB BMPR1B TGFBR2 EPO TGFBR1 BMP15 IL17A IL2 CSF1 IL21 IL1A CCR8 IFNW1 BMPER IL1R1 CCL14 CCL28 IFNA6 IL38 TNFSF13B IL2RA IL36R TGFB1 TNFSF11 TNFSF14 TNFRSF4 BMPR1A IL9R IL31RA CCL1 IL19 CCL22 CCL8 IL36B IL17F IL10 CCL23 IL15 CCL3 TNFSF10 CCL7 CCR3 IFNA7 CXCL16 IL13 IL12RB2 IL13RA2 IL6 IL9 TNFRSF1A IL5RA IFNA16 TGFA BMP2 CXCL9 CXCL17 TNFRSF19 TNFRSF13C IL22 BMP6 IL20RB IFNA4 TNFAIP1 CCR4 CCL25 TNFRSF1B TNFRSF17 TNFSF4 CCR1 TNFRSF8 IL36G IL37 ILDR2 TNFSF9 BMP8A CCL3L1 TIPE3 IL33R IL1RAP BMP5 TNFAIP6 IL7R IL33 IL21R IFNL1 CSF2 IFNA8 TNFSF12 CXCL5 BMP2K TNFRSF6B CCR6 CCR9 CXCL13 CCL2 IL18RAP CXCL3 CXCL8 IFNAR1 TNFRSF10D CXCL11 IFNA14 CXCR6 IFNGR1 TNFSF8 BMP4 CCL18 TGFBI CCL26 TNFRSF10B BMP3 IL36RN TGFBR3 CCL3L3 IFNE TGFB1I1 CXCR4 IL6R CCL27 ILF3 IL15RA TNFAIP8 TPO IL1R2 IL17B CX3CL1 CCR2 CCL16 IFNAR2 CCL11 IL2RG CCR5 IL4R TNFRSF11B IL2RB BMP10 IL12RB1 TNFRSF12A IL17RB IL17RE BMPR2 IL23A TNFRSF14 TNFRSF21 IL26 TNFSF18 TNFRSF9 IFNA10 IFNA17 TNF HACL2 IL24 CCL5 TIPE2 IL12B IL32 CCL20 IL11 ILKAP

Column: aging-15-205201-s004.xlsx-Supplementary_Table_1-Unnamed_6
Caption: consists of 29 gene signatures associated with immune cell types, functions, and signaling pathways (**Supplementary Table 1**)
Genes (47): BTLA CD40LG CD200 TNFSF4 CD48 CTLA4 TMIGD2 CD244 TNFRSF14 HHLA2 TNFRSF4 KIR3DL1 CD40 VTCN1 VSIR CD160 IDO2 ICOSLG IDO1 TNFRSF18 ICOS CD28 TNFSF15 TNFRSF9 TNFRSF25 NRP1 HAVCR2 CD200R1 TNFSF14 TIGIT CD276 TNFSF9 CD70 CD274 LGALS9 CD27 BTNL2 LAG3 LAIR1 CD44 PDCD1 TNFSF18 ADORA2A CD80 CD86 PDCD1LG2 TNFRSF8

Column: aging-15-205201-s004.xlsx-Supplementary_Table_1-Unnamed_9
Caption: consists of 29 gene signatures associated with immune cell types, functions, and signaling pathways (**Supplementary Table 1**)
Genes (20): HLA-G HLA-DPA1 HLA-DRB1 HLA-E HLA-A HLA-DOA HLA-C HLA-DRB5 HLA-DPB1 HLA-DQB1 HFE HLA-DRA HLA-DQA1 HLA-B HLA-DQB2 HLA-DOB HLA-F HLA-DMA HLA-DQA2 HLA-DMB

Column: aging-15-205201-s004.xlsx-Supplementary_Table_1-Unnamed_11
Caption: consists of 29 gene signatures associated with immune cell types, functions, and signaling pathways (**Supplementary Table 1**)
Genes (15): IL12B PRF1 GZMB CXCL10 TBX21 IFNG CXCL13 CD19 CD8B IRF1 CCL5 GNLY CXCL9 IL12A STAT1

Column: aging-15-205201-s004.xlsx-Supplementary_Table_1-Unnamed_12
Caption: consists of 29 gene signatures associated with immune cell types, functions, and signaling pathways (**Supplementary Table 1**)
Genes (9): TM4SF19 HS3ST2 GPNMB CYBB CLEC5A FUCA1 CD68 LGMN MMP9

Column: aging-15-205201-s004.xlsx-Supplementary_Table_1-Unnamed_15
Caption: consists of 29 gene signatures associated with immune cell types, functions, and signaling pathways (**Supplementary Table 1**)
Genes (9): KDM6B MEGF9 HSD17B11 NLRP12 PADI4 EVI2B TRANK1 SELL MNDA

Column: aging-15-205201-s004.xlsx-Supplementary_Table_1-Unnamed_17
Caption: consists of 29 gene signatures associated with immune cell types, functions, and signaling pathways (**Supplementary Table 1**)
Genes (40): SCARB1 RETNLB PPARG CXCL9 IFIT3 MX1 ANXA1 TNFRSF12A BLNK PLA2G2D IFIT1 OAS1 PLA2G2A PTGES MX2 OAS2 ITGA2 MMP7 BST2 NOX1 IFITM3 AIM2 IL1RN CD276 TLR2 CD44 OAS3 REL PLAT CCND1 CD14 CXCL10 ISG15 IFIT2 ICAM1 LGMN IL33 HMOX1 PLAUR TIRAP

Column: aging-15-205201-s004.xlsx-Supplementary_Table_1-Unnamed_18
Caption: consists of 29 gene signatures associated with immune cell types, functions, and signaling pathways (**Supplementary Table 1**)
Genes (10): IRF8 IL3RA LILRA4 CXCR3 GZMB PHEX IRF7 CLEC4C PTCRA PLD4

Column: aging-15-205201-s004.xlsx-Supplementary_Table_1-Unnamed_19
Caption: consists of 29 gene signatures associated with immune cell types, functions, and signaling pathways (**Supplementary Table 1**)
Genes (10): VSIR TIGIT LAIR1 CD160 BTLA CD244 CD274 CTLA4 LAG3 HAVCR2

Column: aging-15-205201-s004.xlsx-Supplementary_Table_1-Unnamed_20
Caption: consists of 29 gene signatures associated with immune cell types, functions, and signaling pathways (**Supplementary Table 1**)
Genes (13): CD28 TNFRSF9 CD2 CD226 ICOS CD40LG CD27 TNFRSF18 TNFRSF4 TNFSF14 TNFRSF8 TNFRSF25 SLAMF1

Column: aging-15-205201-s004.xlsx-Supplementary_Table_1-Unnamed_23
Caption: consists of 29 gene signatures associated with immune cell types, functions, and signaling pathways (**Supplementary Table 1**)
Genes (8): TBX21 CTLA4 LTA IL12RB2 CD38 IFNG STAT4 CSF2

Column: aging-15-205201-s004.xlsx-Supplementary_Table_1-Unnamed_24
Caption: consists of 29 gene signatures associated with immune cell types, functions, and signaling pathways (**Supplementary Table 1**)
Genes (6): LAIR2 PMCH IL26 CXCR6 SMAD2 GATA3

Column: aging-15-205201-s004.xlsx-Supplementary_Table_1-Unnamed_25
Caption: consists of 29 gene signatures associated with immune cell types, functions, and signaling pathways (**Supplementary Table 1**)
Genes (119): CLEC2D SIT1 CD53 NCF4 TARP TCL1A F5 XCL2 PIK3CD HCLS1 MS4A6A GLYR1 CD3E SLAMF6 TBC1D10C DOK2 CD6 NLRC3 CST7 PARVG SASH3 ICOS CSF2RB FYB1 CD3G MZB1 LAT IL16 KLRK1 LPXN CFHR1 GPR18 LCP2 SELPLG CD38 SH2D1A MAL DOCK2 ACAP1 MS4A1 SIRPG PRKCQ CD28 FCRL5 TRAT1 CD52 ARHGAP25 ARHGAP9 GIMAP5 TNFRSF4 LY9 STAT4 CD86 PAX5 PAG1 IL2RG GZMK KLRD1 XCL1 KLHL6 TIGIT IL2RB PTPRC HCST ITK STK10 CYBB IRF4 DOCK11 P2RY8 MFNG CD8A EVI2B CCR7 CORO1A CD3D SLAMF1 LCK ITGA4 VAMP5 THEMIS2 TBX21 CCL5 GPSM3 PLAC8 FCRL3 GIMAP6 CFH INPP5D PRKCB TRAF3IP3 CD79A LILRB1 IL10RA PLEK GIMAP4 GPR171 ARHGAP30 SELL ITM2C IFFO1 CCR2 SPNS1 TLR1 CD2 LAX1 PVRIG RIPOR2 CD247 MPEG1 CD48 NCKAP1L IL7R CD40 GIMAP7 CD27 PTPRCAP ARHGAP15 IKZF1

Column: aging-15-205201-s004.xlsx-Supplementary_Table_1-Unnamed_26
Caption: consists of 29 gene signatures associated with immune cell types, functions, and signaling pathways (**Supplementary Table 1**)
Genes (70): ADAT2 PTPRJ IL12RB2 GCNT1 CADM1 CHRNA6 HTATIP2 TNFRSF4 RRAGB NETO2 NPTN NFAT5 TMEM184C MAGEH1 BATF LAX1 SOCS2 CHST2 LTA CSF1 IKZF2 LAPTM4B ENTPD1 IL21R THADA RNF145 ICOS FKBP1A ERI1 CASP1 JAK1 SLC35F2 TRAF3 GRSF1 AHCYL1 CD274 LIMA1 LY75 ZBTB38 CTLA4 SSH1 IL1R1 TIGIT CSF2RB CD177 LEPROT ACP5 CHST7 NFE2L3 ADPRH TFRC IL1R2 HSDL2 TMT1A VDR ETV7 HS3ST3B1 ANKRD10 NDFIP2 TNFRSF18 NAB1 TMPRSS6 LAYN ACSL4 CTSC BCL2L1 KSR1 SSTR3 CCR8 ZNF282

Column: aging-15-205201-s004.xlsx-Supplementary_Table_1-Unnamed_27
Caption: consists of 29 gene signatures associated with immune cell types, functions, and signaling pathways (**Supplementary Table 1**)
Genes (10): RSAD2 MX1 DDX4 IFIT3 IFIT2 IRF7 MX2 TNFSF10 IFIT1 ISG20

Column: aging-15-205201-s004.xlsx-Supplementary_Table_5-Supplementary_Table_5_Construction_of_the_immune_cell_function_ICF_gene_signature_in_HNSCC
Caption: consists of 29 gene signatures associated with immune cell types, functions, and signaling pathways (**Supplementary Table 1**)
Genes (1375): FCGR2B MAP2K1 NPPB PAK2 TACR1 NR2C1 FPR2 SLC40A1 PSMD7 RASGRP1 PIK3CB PSMD4 FABP12 S100A9 CST4 PMP2 SEMA3E IL34 PLXNA3 CXCR6 CXCR1 CLCF1 PDGFC CARD11 CXCR4 TBK1 ARRB1 PIK3CG ADRB1 IL13RA1 KLRC3 MARCO ADCYAP1R1 VIP LTBP1 PTAFR CYSLTR1 OPRM1 CTF1 NFKB1 CD320 TNFSF10 NTS TMSB4Y VTN IL9 VEGFC CD3E GH1 PDGFB HJV FCGR3A PCSK1 HLA-DOB ICAM2 SEPTIN7 CHUK HTR3B CRIPTO NOX4 IL36A CTSS VDR IL3 LTF SHC3 XCL1 INSL4 TNFSF4 GDF5 NCR1 NPPA FGF8 IFIH1 GNRH1 IL31 IL24 PTH1R LPA NEO1 MC1R S100A13 AMBN C5AR2 ANOS1 SEMA5A IL17RC GHRH PGC IL17D NOS2 NR6A1 POMC CMA1 PSMC3 BMP3 SLURP1 RLN3 IL17RB RORA SEMA4A HSPA1B RBP7 CCR6 CCL7 CYSLTR2 PNOC S100A14 GKN1 CCL1 IFNK CXCL1 NFATC2 NLRX1 IL1B PAK1 CSF1 NCR2 NR3C2 CCL5 LALBA TRIM5 HLA-DRB1 IL11 LCNL1 GPR32 IRF5 IL12A PRLH AHNAK CCL25 LECT2 IFNL1 HRG IFITM1 MAPK3 IL18RAP TAP2 DEFB118 SECTM1 CX3CR1 CALR SEMA6D TLR7 TANK WFIKKN1 CNTF IL36RN CCR7 TAPBPL IFNAR2 CCR4 HSPA8 LEP ESRRA ARTN TNFRSF12A FURIN IFNA10 IFNGR1 SLC22A17 PIK3R1 FGR INSL5 LACRT CCL4 IL18R1 BCL10 HDAC1 STAT1 FGF12 ENG RAET1E OGFR HCST NOX1 NFAT5 PPP3CC DDX17 VEGFA NGF CD1B TEK PAK4 LEPR DEFB105B CHGA OASL XCL2 LOC102724971 NFATC1 CRIPTO3 NPY MAP3K14 JAG1 INHBE GFAP TXLNA IFNA6 NRG4 TRHR PRKCA PTGFR UMODL1 EPOR IL1RAP ACTA1 IGH DEFA3 NDRG1 PPARD IL1R2 CXCL2 NR2F1 FLT1 CXCL6 PLXNB3 CD70 ESRRB CCR10 RBP2 IFNL2 NFYC HLA-DPA1 SEMA3B RABEP2 GH2 PML TNFRSF17 AVPR2 FGF23 PSME2 GNRH2 ISG15 APLN F2RL1 NR4A3 ADA2 FGF4 OXTR IFNA21 KITLG NFKBIB BECN1 LMBR1L AZU1 TNFRSF8 HBEGF ACTG1 HLA-E CD14 DEFA4 TK2 TEC ICOS LCN8 BID SFTPA2 AR LCN2 BTK BMP7 PSMD13 HTR3C SP1 CCN3 RARB DEFB1 KIR2DS1 GALP PSMD3 IL12B TAC1 ANGPTL7 BPI ARG2 NMBR GPR17 AVPR1A CSH2 MX1 CXCL9 ORM2 DEFB125 SCGB3A1 PLAU SHC1 TPT1 CYLD WNT5A EPGN PDGFRB TSLP IFNA8 CXCR2 SEMA6A LIMS1 CCL16 S100G RXFP3 CMTM3 ELN LIF TAFA3 EED FAS NR1D2 RXFP2 PAK5 NR5A2 ULBP1 ULBP3 SAA1 AGT SEMA4B TAP1 AGTR1 MLN CCR8 DEFA1 C5AR1 PRDX2 CCL15 SYTL1 DAXX NR1D1 CHP2 TNFSF8 SFTPD IFNA13 SERPINA3 TNFRSF19 PTPN11 CD72 MTNR1B SORT1 CDH1 TNFRSF10D NRAS GRAP2 TSHB CALCA HSPA2 DEFB108B IL27 TXK BCL3 TLR2 TFR2 KLKB1 IGF1R CGA QRFP APLNR GIP GRK2 CXCR5 RFX5 KIR2DL2 MANF LYN ROBO3 DEFB132 RORC PAK3 PGLYRP2 CDNF IL36B LEFTY2 IL10 IRF9 NRP2 ACKR1 IL2RB RBP5 CSF2RB SPINK5 GPHA2 TNFRSF10A TYMP VAV1 TGFBR2 NEDD4 HLA-DQA2 CCR1 HMGB1 IL38 S100A6 SH2D1B LCK IL17A DEFB103A CELA1 KLRC4 LCN1 UNC93B1 HSPA5 VEGFB CD3G KLRK1 IL21R PF4V1 INHBC ISG20L2 IFNGR2 PDGFD GLP1R PDCD1 CSPG5 SEMA3A IL17RE ESR2 LGR5 TNFSF18 STAT3 PRDX1 ENDOU DCD CAMP GALR3 GSK3B ITGB2 CD8A PAK6 CYBB CDC42 ALB INSL6 IL36R RNASEL PTH2R CX3CL1 CHIT1 DEFB128 UCN3 DEFA5 NOX3 IGF2 TNFRSF9 TRH GDF2 TGFB1 CD19 NOD2 CXCR3 IL18 CNTFR MALT1 SERPIND1 CCR5 FGF2 MBL2 TNFRSF10C GMFG SEMA5B CDK4 RLN1 BMP15 PIK3CD IL12RB2 PLXNA4 MMP9 FAM3C TPM2 IREB2 NFYB BMP6 LCN6 NOD1 IL21 TNFSF11 KIR3DL1 RAC1 ESR1 LMBR1 CCL26 LGR4 OAS1 OSGIN1 AGER HLA-DRB4 IL4 IL22RA2 FCER1G IL15RA GNRHR THPO LTB4R FABP9 CD48 IL10RA KIR2DS5 CD22 GALR2 EDN3 PSMB8 PIK3R2 COLEC12 CXCL13 IGK PTK2 CD3D CD28 FSHB CMTM2 CD8B NOX5 PSMD11 HLA-DQB1 TNFSF9 LCN12 PLXNB1 DEFB127 GPHB5 IL17C IL15 KDR NR2F6 MX2 C5 PTPN6 LCP2 GDF15 EGFR S100A12 SAA2 ANXA6 CRHR1 HGF DEFB106A KIR2DS4 CLEC11A SOD1 GPI PSMD5 AGTR2 PRKCQ CBL IL33 LTB4R2 RFXANK RAC3 CXCL10 IL1A DES ITK APOBEC3G NR2E1 NCOR2 SOS2 CGB8 NFKBIE PDYN KCNH2 DEFB123 RELA NFKBIA NPR3 DEFB129 IFI30 FABP3 TINAGL1 SDC1 EIF2AK2 COLEC10 IDO1 LTBP2 RNASE3 CCL20 ANGPTL1 NR1H4 WFDC2 RXRG TNFRSF11A CGB5 CHGB BMP10 NTF3 PPP3CB NRTN FGF17 KIR2DL1 MAPK1 CRABP2 CMTM8 PLXND1 PSMD8 MDK DEFB112 ACKR3 HDGF CSRP1 CCL23 HLA-F S100A2 ERAP2 DEFA1B LANCL1 FGF18 DEFB124 VIM KIR2DS3 NFYA S100A5 HSPA1A BLNK IL32 ELANE MPO ARAF FGFR3 C8G ANGPTL2 ICAM1 IGL MC3R LYZ CD1E SPP1 DEFB107B GRN HFE BRAF KIR2DL3 CBLC PTK2B MAPK14 PRL HLA-DOA PLXNA2 CMTM1 CR2 OXT KRAS PSME3 IL4R CGB7 TMSB15B IRF3 SH2D1A FABP4 EDNRA PROCR STING1 CSF2 CRABP1 GZMB ACKR4 BPIFB2 CCL18 TOR2A OGN TGFA S100B PRLR EPO NRG1 IL2RG ZC3HAV1L NFKBIZ BMPR2 DMBT1 SDC2 FCGR3B KIR2DL4 SLIT1 LOC102723407 AEN TNFAIP3 ACVR1B IL6R BPIFA3 AIMP1 TAFA5 MTNR1A CALCRL PLCG1 DEFB105A ELAVL1 PTH PSMC4 RLN2 PGLYRP4 BST2 SEMA4F MPL KL REG1A S100P IKBKG GDF11 PLXNB2 VIPR1 DEFB136 GUCA2A CCR3 HLA-DRA CHP1 EGF BPIFA1 GCG ANGPTL5 IL31RA C3 IGF2R APOD MAPT DEFB126 CXCL16 LILRB3 IL19 PDGFA S100A7 CD244 SEMA3C IL12RB1 HTN3 BMP4 PTGER4 PRKCB PPBP INSL3 PCSK2 NR1I2 CD209 IL25 PPARG PRLHR IL23A CCN1 ROBO2 TLR1 PDGFRL CMTM6 INSR VEGFD ITGAL MYDGF TNFRSF1B CRLF2 CCR9 PSMD14 GREM2 HLA-DQA1 B2M GDF9 TLR4 TMSB10 IRF1 IL17F CRLF1 ORM1 PGR PGLYRP3 OSTN NR2E3 NR1H2 FABP5 TGFB3 FGFR2 IFNG THBS1 CCL11 PTGS2 BACH2 BMP5 MCHR1 IL10RB CGB1 FGF14 APOM KNG1 PF4 IL11RA NODAL PPIA DUOX1 RXRB RBP1 UBR1 PSPN CBLB CCL3 IL22RA1 PTGDR2 OBP2A NPFF SOCS1 HTR3A CASP3 OSMR S1PR2 CD40LG AKT2 PLXNA1 PSMD10 DEFB110 CXCL5 SLC11A1 LHB TNFRSF25 IFNA16 AREG SDC3 PLA2G2A KLRD1 TNFSF13B IFNA7 LTBR PSMC6 PLAAT4 LBP VGF HSP90AB1 TNFRSF10B RAF1 FGF6 MICA FGF7 ILK CTSG PPP3R2 SH3BP2 AKT3 FAM3B LRP1 SEMA3D A2M TNFRSF4 PRTN3 PSMD2 TAFA1 CAT GMFB IL5 KIR2DL5A PTGDS CTSL STC2 BRD8 CCL28 TNFRSF13B EDN2 OBP2B MLNR CCL2 CXCL12 IL17B TGFB2 TNFSF13 CMTM4 GDF10 TNFSF14 TLR3 NR4A2 GBP2 DUOX2 CTLA4 SCT TNFRSF14 BIRC5 MC2R PSMD6 SKIC2 NMB CRIM1 INS-IGF2 CCL3L1 CSF3R FASLG SEMG1 DEFB131A PPP3R1 IAPP BMP8B BTC CD40 CALCR DEFB106B CRHR2 GRP IL2RA SLC29A3 EPPIN PIK3R5 ULBP2 TAPBP CIITA ECPAS DEFB4B HMOX1 RNASE7 ADIPOR1 NR1I3 S100A16 RXFP1 ISG20 REG3G MSTN FGF19 PPARA LEAP2 SEMG2 PSMC1 OPRK1 EDN1 CCL27 EDNRB BPIFB6 LCN10 OPRL1 IL1RN PTGDR FLT3 BPIFB4 NR5A1 PGRMC2 DEFB135 NRG2 AP3B1 PTGER1 TG NR2F2 CSK CMTM5 EBI3 APOBEC3C PDIA2 IFNA5 FGF1 CLDN4 IFNB1 HLA-DPB1 ZAP70 CETP CD79B CORT BPIFC HLA-DMB CMKLR1 IFNW1 INS CCL4L1 BPIFB3 TMSB15A NTF4 CACYBP LEFTY1 AMHR2 PSMC5 FGFR4 S100A8 CD1D SSTR5 FOS GPER1 IFNE ACVR1C TNFRSF11B IFNLR1 MUC4 FGA IFNA1 STC1 KIR3DL3 RAET1L NFATC3 TNFSF15 NCR3 SEMA4G SYK DEFB104A AZGP1 FGF11 MUC5AC FGF10 DEFB103B KLRC1 VIPR2 HLA-C DEFB113 PTGER3 IKBKB NR1H3 ACVR2B RBP4 CCRL2 ADRM1 IGF1 ADM2 AGRP CMTM7 DEFB116 CRH VAV3 PENK UCN2 NR0B2 TKFC ESM1 PSMD1 PSMC2 GRB2 FGF5 RARA INPP5D SCG2 SPAG11A FABP7 SRC GCGR LTB MAP2K2 CGB3 JAK2 PLTP GIPR BPIFB1 PI3 JAG2 IL5RA CER1 S1PR1 IL2 OPRD1 CD86 UBXN1 S100Z MASP1 MMP12 OSM BDNF DEFB114 SBDS GLP2R GDF3 SEMA4C PSME1 SEMA7A IL22 AQP9 ACVR2A MC4R HRAS NR2C2 LTBP3 TNFRSF1A GDF7 CKLF FABP6 PTN DCK NENF DEFB121 GNLY RXRA FAM3D SFTPA1 GPR33 C3AR1 CCL4L2 BPIFA2 SEMA4D BMP1 RAC2 BMP2 CSF1R CCK SEM1 PPY JAK1 HTR3E XCR1 RASGRP3 DHX58 APOBEC3F PTHLH ITGAV GHRHR SHC2 CCL3L3 PTPRC SOS1 LIFR MIF ZC3HAV1 DLL4 FGFRL1 THRB UCN DEFB119 SEMA6B TCF7L2 IL27RA TGFBR3 PMCH MIA RETNLB CCL22 TRPC4AP PLSCR1 ANGPTL4 CCL19 CCL14 PLXNC1 NCK1 GDNF TYK2 CTSB ACKR2 IL7 AVPR1B JUN PLCG2 UTS2B SLC10A2 SEMA3G LHCGR RABEP1 IFNA14 MCHR2 NDP CXCL17 HSP90AA1 TMSB4X TIE1 FIGNL2 FLT3LG TRIM22 INHBA HLA-DMA ANGPTL3 BMP8A IL7R DEFB130A PROC SST MSR1 VCAM1 TAFA2 RAET1G HLA-A PIK3R3 CD74 RFXAP CXCL14 FGF20 TNFRSF21 TNFRSF18 APOBEC3A FLT4 HSPA4 LGR6 DEFB130B TFRC NGFR PRF1 NRG3 SLIT2 MASP2 CSHL1 DKK1 LTBP4 DEFB115 GREM1 IL37 CCL24 CCL8 TSHR IFNL3 DEFB4A RETN RSAD2 CD1C S100A11 NR3C1 CXCL8 GHR DEFB131B ANGPT1 CD81 SCTR CCL17 BPHL SDC4 TRIM27 IL20RA CCL21 INHA LAT ESRRG NAMPT TUBB3 GDF1 FGF3 HSPA6 UTS2 IL23R CSF2RA IL36G LTA IL1R1 GAST TMPRSS6 KLRC2 ROBO1 TLR8 TRAF3 INHBB TNFRSF13C TNF R3HDML PPP4C NFATC4 SPAG11B HLA-DRB5 MAPK8 PROK1 FGF16 HTR3D FCGRT PIK3CA IL3RA ADM IL17RD HTR1A GDF6 GHRL HLA-G IFNA4 ACO1 IKBKE ADIPOQ HNF4A IL13RA2 S100A3 PDF FGF21 LCN9 NUDT6 HAMP ANGPTL6 HDGFL3 SEMA6C AMH SOCS3 NR0B1 SSTR2 CTSE FPR1 ECD AMELX MET GNAI1 GHSR PI15 IL33R IL13 SEMA3F MAVS CSF3 PPP3CA AVP FSHR PGF JUND SLPI RHOA FCN2 NPR1 CRLF3 ANGPT4 IL16 THRA RIGI FGF22 CLEC4M MAP3K8 ADIPOR2 CXCL11 PTX3 IL26 CRP MR1 CD79A CCL13 ZYX RARG TGFBR1 IL6 ACVRL1 OLR1 PDIA3 TNC HSPA1L LCN15 LGMN TCHHL1 CREB1 ADRB2 FGFR1 STAB2 NOS1 LRSAM1 TNFSF12 S100A7A NPPC FYN PDGFRA IL17RA IL6ST TAFA4 GAL CCN2 APOBEC3H CALCB CD4 IL20RB EREG IFNAR1 CD1A CD247 HLA-DRB3 ADAR IRF7 S100A1 SHC4 RELB VAV2 PGLYRP1 F2R AKT1 PLAUR PTGER2 PTH2 PYY IFNA17 PAEP IFNA2 CGB2 FABP2 KIR3DL2 DEFA6 CXCL3 ABCC4 NR4A1 DEFB107A S100A10 BMPR1B DEFB134 HNF4G IL20 RORB FGF13 PROK2 ERAP1 IL9R NRP1 HCK FGF9 PDK1 HLA-B CANX APOH BMPR1A NCK2 HTN1 DEFB104B TYROBP PRKCG SSTR1 RNASE2 TNFRSF6B MICB CSH1

Column: aging-15-205201-s004.xlsx-Supplementary_Table_5-Unnamed_1
Caption: consists of 29 gene signatures associated with immune cell types, functions, and signaling pathways (**Supplementary Table 1**)
Genes (887): MAP4K1 RNASE10 CPVL DPT GBP3 ELFN1 OAS1 C16orf54 APOL3 TNFRSF14 RND1 STAB1 TPPP SCARF1 APOL6 AQP1 GIMAP6 SPTSSB PARM1 SAMD9L RIGI CTSW STAC3 LRRC25 MYO7A CCR5 RIPOR2 NCOR2 ITGA4 IRF7 VSIG4 C3AR1 RASAL3 C5AR1 TMEM176A MAGEA12 CTSG FMO2 CEACAM1 CYTIP REEP1 HMGA2 SERPINB4 RASSF2 LAMA1 C7 SEC61G TMEM273 JAM2 GPX2 CLEC3B MGST1 NAP1L2 POU2AF1 EXOC3L4 IKZF3 ABCA3 GGTA1 MGP SLAMF8 DOCK2 FGF19 LTF ARHGAP26 N4BP2L1 FCGR3A CCL11 NKG7 GNGT2 APOL2 APOBEC3A SERPING1 LY6E GSTM3 LYZ SLA OASL ARHGAP31 BATF2 ALDOC COLEC12 PLEK JCHAIN AKR1C3 APOC1 CCL21 CIITA MLF1 KRT24 VCAM1 PLAAT4 CNTN1 OTOP3 SMARCA2 LPL ME1 MAGEA10 UPK1A BCHE ZAP70 ELN PSMB10 AOAH RASGRP1 MZB1 NOS2 CSF2RA DYNAP ADAM19 KRT9 CCL4L2 ROBO1 CCL4 LAT2 OLFML1 DOK3 TYROBP LAIR1 NR4A3 SEMA3B C1orf162 TNFRSF9 RHOH IRAK3 AMPD1 TNFRSF17 GLI2 CCL13 BAALC A2M CDR2L IGF2BP1 GABRP ZBP1 TSKS CERKL FCER1G IL2RB NLRC5 GMFG GAL SIGLEC12 SAMHD1 TCN2 RAB42 C1QB TBC1D10C GNG8 MSR1 SPI1 HLA-DMB HVCN1 MX1 MRC1 FPR3 FZD7 C2 IL15RA UPK3B PLA2G2D CD19 CD1C IGLL5 IL21R PARP8 TKTL1 FBLN5 ALOX5AP IGF2BP3 DNASE1L3 MCOLN2 PLCXD2 TRIM22 FAM78A GFI1 MS4A1 CD2 PYGM PLAC1 DOK2 ZDHHC11B CD52 PINLYP ATP2A3 CMPK2 FMOD WIPF1 PARP9 SP110 SLC34A2 RASSF4 SLC35G1 CD37 MFAP4 UBD TRPV2 ZNF683 PIGR ACAP1 TDO2 FCGR1A CYRIA RNF213 CYP26A1 CD247 DRAM1 SAA2 MPEG1 IKZF1 P2RY8 DOK1 CYP2W1 CORO1A FDCSP FCER1A RAC2 CXCL13 HNMT VAV1 EIF4E3 SEPTIN1 LAP3 STX11 NCKAP1L SLAMF9 BCL2A1 GIMAP8 C1R VIM CMKLR1 GIMAP1 AMN IGL LAPTM5 MAP3K14 CXCL9 SUSD3 CLEC4A TEK CCNA1 LAMC2 ACKR1 TAPBPL TNIP3 STAT2 IGSF6 VASH1 FOLR2 CHI3L1 CARD18 MILR1 FMO3 CST7 FERMT3 CSF1 CHIT1 DDIT4L CPNE5 FYB1 CHRDL1 TLR4 PLA2G7 CXCL10 GPR183 FASLG CH25H TRIM21 MMP12 NGF STAT4 PLEKHO2 SH2D1A CRNN FPR1 TNFSF12 GPR171 ENPP4 KRT84 LILRB4 PIK3R5 IL32 NPR3 BCL2 IL7R ST8SIA4 DERL3 MGAT3 CTSS ENTPD1 IL36B SAMSN1 CCL2 STAT1 GNLY IFITM3 SERPINB9 TMEM119 KIT CD72 SLC16A5 LOC102723407 CD27 SPOCK2 HLA-DMA IGFL3 IFIH1 PEG10 GPR34 CX3CL1 TRAF1 AGAP2 FAS IL3RA NRROS USH1G NPW TNFRSF10D TIGIT TOX TNFRSF13C FGR ABI3BP IRX2 GPR15 SLC7A7 GBP1 UCHL1 LOC102724971 GCAT IFIT3 CD8A KPLCE SECTM1 ARG2 PIM2 GJA5 ITM2A IL18R1 SIGLEC10 SAMD12 MFAP5 ATP2C2 CTSO GZMH SMIM22 DCUN1D5 B4GALNT3 ISG15 CD209 ITGAL SIRPG TLR3 PHYHD1 SIGLEC14 DOCK8 UGT1A7 RARRES1 SH2B3 AKR1C2 BATF CLDN23 AKNA HAPLN3 CD79A ANKRD39 CYP27A1 UBA7 ID2 GPRC5D HLA-DOA CYP4X1 SEPTIN6 PRKCB PSMB9 CCDC190 HLA-DRB5 ITGA9 PKDCC FGD3 TRANK1 MAGEA6 LTB C3 IL12RB1 BTN3A2 SLC29A4 RSAD2 PNLDC1 IFI6 PSTPIP1 GSTA4 IFI44 CXCR6 GZMM SP140 C1QC SLC2A5 FCMR HLA-DPB1 KLHL6 TENT5C COL4A6 PILRA HLA-DQB2 SPANXB1 MICB NMB SPRR4 HLA-DRB1 AIF1 MNDA ERAP1 TRIM69 WARS1 FMO1 DUOXA2 CLEC10A CD14 CLEC5A PIR DUOX2 CLEC2D APOBEC3G GLIPR2 LTO1 CABYR BTN3A1 ISG20 FLI1 HLA-DPA1 SLCO2B1 GDPD2 TNNT2 PSMB8 ASNS RHEX CD3E JAK2 CD8B CCL3 CYBB MEI1 VPREB3 PIK3AP1 LILRB1 ENO2 SPN GNG4 LGALS9 RNASE6 IFI35 CCNJL TSPAN11 TNFRSF1B HLA-DOB HSD11B1 TNFSF10 ARHGEF6 VAMP5 SOSTDC1 GBP5 LST1 MSI1 IGFBP2 CD300E PRF1 P2RX7 LAMP3 AKR1C1 GIMAP4 CES1 CLDN8 MARCO SYNPO2 TLR1 ERAP2 GZMB LGR6 LCP2 CELF2 CXCR4 LPXN TMEM140 MAL PLXNC1 CD40 SLAMF6 RGS1 TAP2 FOXP3 PLA2G4A ARG1 TPSAB1 FCGBP RCOR2 PADI2 ODC1 CD163 TAGAP APOE IRF1 ACKR4 TAP1 APBB1IP ICAM3 B4GALNT4 PYCR1 ARHGAP45 SLAMF7 EVI2A DOCK10 CD274 KCTD14 RFTN1 GBP2 P2RY13 PLCB2 GLI1 LYL1 CD74 STC2 MS4A7 ITGB2 FBXO6 C1QA ICAM1 UCP2 CLIC2 BIN2 CLEC2B LIMD2 DDX60 SKAP1 HLA-DQB1 MEX3A HK3 LCP1 TASL TNFAIP6 ICOS HLA-DRA IL4I1 PI16 S100B CD1A HLA-E SYT11 CCDC69 MS4A6A SIGLEC1 CFH LGALS2 CASQ1 PTPN7 PTPN22 BTN2A2 CCL24 PDK4 CD69 PAQR8 IFIT2 S1PR1 MLKL WNT3 APLNR SCN4B THEMIS2 PRSS3 CD48 IFITM1 P2RY10 IL18BP GPR132 ITGAX PDCD1 HAP1 CD300A BMP7 HKDC1 CD4 LGI3 ARHGAP18 HERC5 CD6 ADRA2C SPDYC UGT1A10 PLA2R1 ADGRE2 GZMK PARP10 PDE4B CASP1 EMB CD96 FRZB IFIT1 MS4A4A AIM2 CCL18 ARHGDIB SLC40A1 GSTM2 PRELP IL2RA B4GALNT1 ENPP2 TXNIP ACY3 IRF4 GIMAP2 ARTN CHODL RUNX3 CD86 CHP2 TPSB2 TCIM VGLL1 POU2F2 TIPE2 PTGIS MYO1F TBXAS1 LILRA5 OSM CCR4 ITGB7 DUSP9 CCR1 PDIA2 PTHLH SAA2-SAA4 HSH2D MMP25 CTLA4 ARHGAP25 SH3KBP1 SLC15A3 TMEM229B CCL3L3 CRLF1 HERC6 MUC21 JSRP1 CISH SLC6A2 PLA2G4C BTN3A3 NEXN CYTH4 PTPRJ ABI3 FCGR2A PTGDS ST6GAL1 GIMAP7 UBE2L6 WAS LCK IL2RG NFAM1 CXCR3 THBS4 TCF7 MEF2C CHI3L2 PARVG GZMA CSF2RB CD3D TNFSF4 ADA2 APOL1 RGS5 NR1H3 IL12RB2 UPK1B HCST OSGIN1 FAM107B SLC7A11 HCK MAN1A1 MOXD1 SAA1 CD7 SYT8 MPP1 CFB SELE ADAMDEC1 OTULINL ATP6V1C2 STAT5A S1PR4 UGT1A6 ADGRE5 IL16 CD3G KLRG2 PML KLK1 PLA2G2A CYP1B1 ZEB2 HAVCR2 CCL8 PECAM1 CCR7 CSF3R GLRX RCSD1 HCLS1 BST2 RHBDL1 CPA3 RAB6B ADRA2A OR2I1 MRAP2 NR5A1 GPSM3 CD300C XAF1 HLA-A LAG3 CSF1R MX2 PLCL2 EGFR MAGEA3 GBP4 NFATC2 ETV7 CD79B TMC8 TNFSF13B SASH3 HLA-DQA2 PPM1K KHDC1L SH3BP5 ADAM28 CASP10 LY86 SELP HLA-C SELPLG PARP14 APOBR TYMP PREX1 BCL2L10 IRF8 NTS LAX1 XIRP1 MLLT11 BEX5 FYN FGL2 KRT79 PPP1R16B PODN PRKAR2B SFRP1 MGAT4A ALDH3A1 FIBCD1 FAHD2B IFIT5 PCED1B IFI44L SNX20 RNASE1 FOLR1 CKB C1S C19orf38 PPP1R1B BTK PKIA CYP4F11 CXCL12 EVI2B C1QTNF12 NCF1 FGD5 EBI3 HLA-B RTP4 SLC7A8 DAPL1 CALB2 SYTL3 KLRB1 PTGS2 CD200 TNFRSF4 RNF128 CD53 GLB1L2 FMNL1 RAC3 PDZRN3 PSME2 HFE GALM SRGN SDS DPYD COL14A1 CCL22 ANXA6 CARD16 PDCD1LG2 FITM1 TCHH ACSL5 MSLN ABAT PRR16 HLA-F GLDC IL33 SDSL IDO1 RBP5 CYFIP2 GNG2 EPSTI1 JAK3 CXCL11 CRIP1 TXLNB KCNJ2 TMEM63C HLA-DQA1 AQP9 FNBP1 SLA2 NCF4 CALHM6 TMEM176B CCL5 CD5 CD300LF ITGAM F13A1 CD84 ICAM2 ARHGAP9 USP18 SIT1 LMO2 KLHDC7B INPP5D OAS2 SELL SMTNL1 APOL4 CALB1 IFFO1 PTPRC IQGAP2 ALOX5 OAS3 APOBEC3D INHBB SFRP4 ARHGAP30 NUPR2 ACE IL10RA GAST CCL19 B2M FOLR3 FAM20A GYPC EPCAM RAMP3 RAP1GAP SPIB LILRB2 SH2D3C
